Gene lists read by software from the paper's tables and supplementary files (Rummagene). Names were converted to human gene symbols, whatever the organism studied; row order is not kept.

Genes (560): A4GALT, ABCB10, ABCE1, ABHD12, ACBD5, ACSL1, ACSL4, ACTG1, ADA, ADA2, ADAM19, ADAP1, ADCY1, ADI1, ADM, ADO, ADSS2, AGFG1, AMPD1, ANKRD22, ANKRD40, ANKRD52, ANKRD65, ANTXR2, ANXA2, APH1A, API5, APOBEC3G, APOL3, ARCN1, ARFGEF1, ARFGEF3, ARHGAP23, ARID5A, ARL4C, ARMC1, ARPC2, ARRB1, ASB2, ATF5, ATOSA, ATP13A2, ATP1B3, ATP2A3, ATXN1L, AUTS2, AXDND1, BASP1, BAZ2A, BCR, BICD2, BMP2, BMP7, BTG1, C1R, C1orf21, C4orf50, C6orf62, CAB39, CABLES1, CACNA1D, CALM3, CAPZA1, CAVIN1, CBFB, CC2D1B, CCDC43, CCDC88B, CCL2, CCL20, CCL3, CCL4, CCL5, CCND2, CCR1, CCR2, CD200R1, CD28, CD2AP, CD44, CD48, CD82, CDKN1A, CDS1, CDYL2, CEBPA, CERS4, CFH, CHD7, CHP1, CHRD, CHRNA5, CHSY1, CISD2, CLEC9A, CLIC1, CLIC4, CLIP2, CLMB, COL24A1, COL6A1, COL6A2, COL9A2, COLGALT1, CORO1A, COX5A, CPE, CPEB4, CPNE3, CPNE7, CPOX, CPT1A, CRYBB1, CTC1, CTDSP2, CTHRC1, CTLA4, CTSB, CTSC, CYP2U1, CYRIB, CYTH1, CYTL1, DCP2, DDAH2, DDIT4, DDX24, DENND1C, DENND3, DHCR24, DHCR7, DHX15, DIPK2A, DNM3, DNMT3B, DOCK4, DPY19L1, DPYSL2, DUSP14, DUSP4, DUSP5, DUSP6, EFNB2, EHD1, EIF4EBP2, EIF5, ELOVL6, EML4, EMP2, ENAH, EPCAM, EPHA5, EPHB1, EPOP, ERBIN, ESAM, EZR, F2R, F2RL3, FAM174B, FAM241A, FAS, FBXO45, FCRL5, FDXR, FEZ1, FGF2, FLI1, FMNL3, FNBP1, FNDC3B, FOXO3, FSCN1, FTH1, FUCA1, FZD6, G0S2, GADD45B, GALM, GALNT2, GCA, GGT1, GJB6, GLCCI1, GLDC, GLT1D1, GMFB, GNA12, GPAT3, GPATCH3, GPR132, GPR15, GPR55, GPRIN3, GRIK4, GRK6, GRN, GSDMD, GSTP1, GTF2A1, GULP1, H2AX, HBEGF, HELZ2, HEXIM1, HGF, HIF1A, HIPK3, HLA-B, HLA-DMB, HLA-E, HLA-F, HMCES, HMGCS1, HMGN2, HMOX1, HNRNPLL, HOMER3, HRH2, HSDL1, HSH2D, HSPA1B, ICAM1, IER5, IFITM1, IFITM2, IGF1R, IGFBP4, IKZF2, IKZF3, IL10RA, IL12RB1, IL21R, IL4I1, IL4R, IL6ST, IL7, INAFM2, INKA1, INPP4A, INPP4B, IRF4, IRF6, IRS2, ISOC1, ITGA4, ITGAL, ITGB2, ITGB5, ITGB7, ITGB8, ITM2C, ITPR1, KCNK1, KCNN3, KDM5B, KIAA0040, KIAA1549L, KIT, KREMEN1, KRT17, LACC1, LAIR1, LAMC1, LARGE1, LASP1, LAX1, LCP2, LEPROTL1, LGALS3, LGMN, LHX2, LIFR, LILRB1, LIMD2, LIPG, LPAR1, LRIG3, LRP3, LRP5, LRRK1, LSP1, LTBR, LY75, MAF, MAFG, MAGEA12, MALT1, MAML3, MAP3K1, MAP3K11, MAPKAPK2, MARCKSL1, MBD2, MCCC2, MELTF, MET, MEX3A, MGST2, MICAL2, MKNK2, MMGT1, MMP16, MMP9, MNX1, MOB3A, MPI, MTHFD2, MTMR10, MYB, MYBL1, MYC, MYO1E, MYO5A, N4BP3, NACC1, NAMPT, NAPRT, NCK2, NDNF, NDRG1, NECTIN3, NFATC1, NFATC2, NFKB1, NFKBIA, NFKBIZ, NKX1-2, NLGN1, NNT, NRP2, NUAK1, OLIG1, ONECUT2, OSMR, OTUB2, PAG1, PAGE5, PAPSS1, PARP14, PBK, PCDH7, PDE4A, PDE7A, PDGFB, PDGFC, PDIA4, PDLIM2, PEG10, PELI1, PER2, PGGHG, PHLDA1, PHLPP1, PLCB1, PLCG2, PLCXD2, PLEKHA2, PLEKHF1, PLEKHO2, PLXNA1, PLXND1, PNP, PON2, POU2AF1, PPIF, PPP1R18, PPP1R9B, PPP2R1B, PPP3CA, PRDX1, PRKD2, PRKD3, PRMT2IP, PRXL2B, PSAT1, PSD3, PSMD3, PTGER4, PTP4A1, PTPN12, PTPRF, PTPRJ, RAB11FIP1, RAB14, RAB31, RAB5A, RAB5C, RAI14, RAMP3, RAP2B, RARA, RASA3, RASAL3, RASSF3, RASSF4, RASSF5, RBM3, RDH11, REEP5, RFTN1, RGL1, RGS1, RGS16, RHBDD2, RND3, RNF157, RNF19B, ROR1, RPS20, RTN4RL2, S100A8, S100A9, S1PR1, S1PR4, SAMD12, SCAMP5, SCARB1, SCARB2, SCD, SCD5, SCN3A, SCNN1B, SDC1, SDC2, SECISBP2L, SELENOH, SELENOT, SEMA3E, SEMA4A, SEPTIN8, SERINC5, SERPINB9, SERPINE2, SGSH, SH2B3, SH3BP1, SH3GLB1, SH3RF3, SHCBP1, SLC16A1, SLC16A10, SLC16A14, SLC25A23, SLC2A3, SLC30A1, SLC37A2, SLC41A1, SLC45A4, SLC6A9, SLC7A5, SLCO4C1, SLIT1, SMARCA2, SMCO4, SMIM15, SMPD3, SNN, SNRPN, SNTB2, SNW1, SPINT2, SPRED1, SPRED2, SPRY2, SPRY4, SPTBN1, SQLE, SREBF2, ST14, ST3GAL5, ST8SIA4, STARD10, STK24, STK38L, STMN1, STT3B, SUB1, SULF1, SULF2, SUSD5, SYNE3, SYNGR2, SYT1, SYTL3, TACC1, TBL1X, TBX15, TBX3, TCEA1, TCF4, TCL1A, TCN2, TGFBI, THAP11, TIAM1, TIGIT, TIMCC, TIMM17A, TIMP2, TIMP3, TK1, TLNRD1, TLR4, TMC6, TMC8, TMED5, TMEM119, TMEM165, TMEM94, TMEM9B, TMPRSS15, TMX4, TNFAIP3, TNFRSF14, TNFRSF1A, TNFSF10, TNFSF9, TP73, TPM4, TPST2, TRAM1, TRPM8, TRPV2, TSPAN9, TTN, TUBB4A, TWSG1, TXLNG, TXNDC11, TYMS, UBALD2, UBASH3B, UNC13C, UNC93B1, URI1, UTP3, VAMP3, VASP, VIM, WWC2, YES1, YWHAE, YWHAZ, YY1, ZAP70, ZBTB38, ZC3H12A, ZC3H12C, ZFP36L2, ZHX2, ZMIZ2, ZNF100, ZNF217, ZNF267, ZNF322, ZNF703, ZNF714, ZNF721, ZNF813
Column: BLOODA_ADV-2023-009772-mmc4.xlsx-JJN3-ensembl_gene_id; BLOODA_ADV-2023-009772-mmc4.xlsx-JJN3-ensembl_gene_id_1
Caption: Supplemental Data 3

Genes (561): A4GALT, ABCB10, ABCE1, ABHD12, ACBD5, ACSL1, ACSL4, ACTG1, ADA, ADA2, ADAM19, ADAP1, ADCY1, ADI1, ADM, ADO, ADSS2, AGFG1, AMPD1, ANKRD22, ANKRD40, ANKRD52, ANKRD65, ANTXR2, ANXA2, APH1A, API5, APOBEC3G, APOL3, ARCN1, ARFGEF1, ARFGEF3, ARHGAP23, ARID5A, ARL4C, ARMC1, ARPC2, ARRB1, ASB2, ATF5, ATOSA, ATP13A2, ATP1B3, ATP2A3, ATXN1L, AUTS2, AXDND1, BASP1, BAZ2A, BCR, BICD2, BMP2, BMP7, BTG1, C1R, C1orf21, C4orf50, C6orf62, CAB39, CABLES1, CACNA1D, CALM3, CAPZA1, CAVIN1, CBFB, CC2D1B, CCDC43, CCDC88B, CCL2, CCL20, CCL3, CCL4, CCL5, CCND2, CCR1, CCR2, CD200R1, CD28, CD2AP, CD44, CD48, CD82, CDKN1A, CDS1, CDYL2, CEBPA, CERS4, CFH, CHD7, CHP1, CHRD, CHRNA5, CHSY1, CISD2, CLEC9A, CLIC1, CLIC4, CLIP2, CLMB, COL24A1, COL6A1, COL6A2, COL9A2, COLGALT1, CORO1A, COX5A, CPE, CPEB4, CPNE3, CPNE7, CPOX, CPT1A, CRYBB1, CTC1, CTDSP2, CTHRC1, CTLA4, CTSB, CTSC, CYP2U1, CYRIB, CYTH1, CYTL1, DCP2, DDAH2, DDIT4, DDX24, DENND1C, DENND3, DHCR24, DHCR7, DHX15, DIPK2A, DNM3, DNMT3B, DOCK4, DPY19L1, DPYSL2, DUSP14, DUSP4, DUSP5, DUSP6, EFNB2, EHD1, EIF4EBP2, EIF5, ELOVL6, EML4, EMP2, ENAH, EPCAM, EPHA5, EPHB1, EPOP, ERBIN, ESAM, EZR, F2R, F2RL3, FAM174B, FAM241A, FAS, FBXO45, FCRL5, FDXR, FEZ1, FGF2, FLI1, FMNL3, FNBP1, FNDC3B, FOXO3, FSCN1, FTH1, FUCA1, FZD6, G0S2, GADD45B, GALM, GALNT2, GCA, GGT1, GJB6, GLCCI1, GLDC, GLT1D1, GMFB, GNA12, GPAT3, GPATCH3, GPR132, GPR15, GPR55, GPRIN3, GRIK4, GRK6, GRN, GSDMD, GSTP1, GTF2A1, GULP1, H2AX, HBEGF, HELZ2, HEXIM1, HGF, HIF1A, HIPK3, HLA-B, HLA-DMB, HLA-E, HLA-F, HMCES, HMGCS1, HMGN2, HMOX1, HNRNPLL, HOMER3, HRH2, HSDL1, HSH2D, HSPA1B, ICAM1, IER5, IFITM1, IFITM2, IGF1R, IGFBP4, IKZF2, IKZF3, IL10RA, IL12RB1, IL21R, IL4I1, IL4R, IL6ST, IL7, INAFM2, INKA1, INPP4A, INPP4B, IRF4, IRF6, IRS2, ISOC1, ITGA4, ITGAL, ITGB2, ITGB5, ITGB7, ITGB8, ITM2C, ITPR1, KCNK1, KCNN3, KDM5B, KIAA0040, KIAA1549L, KIT, KREMEN1, KRT17, LACC1, LAIR1, LAMC1, LARGE1, LASP1, LAX1, LCP2, LEPROTL1, LGALS3, LGMN, LHX2, LIFR, LILRB1, LIMD2, LIPG, LPAR1, LRIG3, LRP3, LRP5, LRRK1, LSP1, LTBR, LY75, MAF, MAFG, MAGEA12, MALT1, MAML3, MAP3K1, MAP3K11, MAPKAPK2, MARCKSL1, MBD2, MCCC2, MELTF, MET, MEX3A, MGST2, MICAL2, MKNK2, MMGT1, MMP16, MMP9, MNX1, MOB3A, MPI, MT-ND1, MTHFD2, MTMR10, MYB, MYBL1, MYC, MYO1E, MYO5A, N4BP3, NACC1, NAMPT, NAPRT, NCK2, NDNF, NDRG1, NECTIN3, NFATC1, NFATC2, NFKB1, NFKBIA, NFKBIZ, NKX1-2, NLGN1, NNT, NRP2, NUAK1, OLIG1, ONECUT2, OSMR, OTUB2, PAG1, PAGE5, PAPSS1, PARP14, PBK, PCDH7, PDE4A, PDE7A, PDGFB, PDGFC, PDIA4, PDLIM2, PEG10, PELI1, PER2, PGGHG, PHLDA1, PHLPP1, PLCB1, PLCG2, PLCXD2, PLEKHA2, PLEKHF1, PLEKHO2, PLXNA1, PLXND1, PNP, PON2, POU2AF1, PPIF, PPP1R18, PPP1R9B, PPP2R1B, PPP3CA, PRDX1, PRKD2, PRKD3, PRMT2IP, PRXL2B, PSAT1, PSD3, PSMD3, PTGER4, PTP4A1, PTPN12, PTPRF, PTPRJ, RAB11FIP1, RAB14, RAB31, RAB5A, RAB5C, RAI14, RAMP3, RAP2B, RARA, RASA3, RASAL3, RASSF3, RASSF4, RASSF5, RBM3, RDH11, REEP5, RFTN1, RGL1, RGS1, RGS16, RHBDD2, RND3, RNF157, RNF19B, ROR1, RPS20, RTN4RL2, S100A8, S100A9, S1PR1, S1PR4, SAMD12, SCAMP5, SCARB1, SCARB2, SCD, SCD5, SCN3A, SCNN1B, SDC1, SDC2, SECISBP2L, SELENOH, SELENOT, SEMA3E, SEMA4A, SEPTIN8, SERINC5, SERPINB9, SERPINE2, SGSH, SH2B3, SH3BP1, SH3GLB1, SH3RF3, SHCBP1, SLC16A1, SLC16A10, SLC16A14, SLC25A23, SLC2A3, SLC30A1, SLC37A2, SLC41A1, SLC45A4, SLC6A9, SLC7A5, SLCO4C1, SLIT1, SMARCA2, SMCO4, SMIM15, SMPD3, SNN, SNRPN, SNTB2, SNW1, SPINT2, SPRED1, SPRED2, SPRY2, SPRY4, SPTBN1, SQLE, SREBF2, ST14, ST3GAL5, ST8SIA4, STARD10, STK24, STK38L, STMN1, STT3B, SUB1, SULF1, SULF2, SUSD5, SYNE3, SYNGR2, SYT1, SYTL3, TACC1, TBL1X, TBX15, TBX3, TCEA1, TCF4, TCL1A, TCN2, TGFBI, THAP11, TIAM1, TIGIT, TIMCC, TIMM17A, TIMP2, TIMP3, TK1, TLNRD1, TLR4, TMC6, TMC8, TMED5, TMEM119, TMEM165, TMEM94, TMEM9B, TMPRSS15, TMX4, TNFAIP3, TNFRSF14, TNFRSF1A, TNFSF10, TNFSF9, TP73, TPM4, TPST2, TRAM1, TRPM8, TRPV2, TSPAN9, TTN, TUBB4A, TWSG1, TXLNG, TXNDC11, TYMS, UBALD2, UBASH3B, UNC13C, UNC93B1, URI1, UTP3, VAMP3, VASP, VIM, WWC2, YES1, YWHAE, YWHAZ, YY1, ZAP70, ZBTB38, ZC3H12A, ZC3H12C, ZFP36L2, ZHX2, ZMIZ2, ZNF100, ZNF217, ZNF267, ZNF322, ZNF703, ZNF714, ZNF721, ZNF813
Column: BLOODA_ADV-2023-009772-mmc4.xlsx-JJN3-hgnc_symbol; BLOODA_ADV-2023-009772-mmc4.xlsx-JJN3-hgnc_symbol_1
Caption: Supplemental Data 3

Genes (183): ACKR4, ADAMTS1, ADCY1, ADGRA2, ADGRV1, ALDH1A2, ALOX15, ANPEP, APOD, ARK2C, ASIC1, BCHE, BHLHE22, CAMSAP2, CAV2, CCN1, CCND2, CD109, CD200R1, CD82, CD8A, CDC25C, CDH23, CDHR3, CDK6, CFAP92, CFH, CGN, CNTNAP2, COL3A1, COMMD3, CP, CREG1, CSPG5, CX3CR1, DGKG, DIRAS2, DLG2, DNER, DOCK4, DOK5, DSEL, E2F7, EFHD1, ERBB4, ETS1, FAM107B, FAM174B, FAT4, FBXL7, FBXO32, FGD4, FGF12, FMN1, FN1, FOXD4, FZD8, GABRB1, GALNT10, GIPC3, GPC1, GPM6B, GPR63, GRM8, GYS2, HS3ST1, HS3ST5, IGFBP3, IL12B, INPP4B, IQGAP2, KAZN, KCND2, KCNQ3, KDM7A, KIAA1614, LHFPL2, LIFR, LMAN1L, LOX, LPCAT2, LRP1B, LRRC39, LRRC70, LRRFIP1, LY86, MAF, MAGI2, MATN2, MCC, MCTP1, MEI4, MFGE8, MGAT5, MMP16, MYBPC2, MYO18A, MYO5A, NEUROG2, NFIA, NKX6-3, NMU, NPSR1, NR3C1, NRP2, NTRK2, NUAK1, OTOGL, OTX2, P2RX7, P3H2, PARP15, PBX1, PCDH18, PCDH19, PCDH7, PCYOX1L, PDGFRA, PHACTR1, PID1, PLK4, PLPP4, PLXDC2, PPP1R27, PPP2R2C, PRDM5, PRICKLE2, PROX1, PRR15, PRRG4, PRSS12, PTGFRN, PVALB, RAP2B, RBMS1, RBPMS, RELN, RGL1, RGS6, RHBDL3, RHOBTB1, RIMS3, RIPOR2, RND3, ROBO1, RORB, RRM2, RUSC2, SCN9A, SDR42E2, SERPINB8, SERTAD4, SETBP1, SFRP2, SGSM1, SH3RF3, SIX2, SLC10A5, SLC7A2, SLIT2, SMAD3, SMARCA2, SPRED1, SPTAN1, STK32B, SVEP1, SYNGR4, THSD7B, TICAM2, TLR4, TMCC2, TMEM178B, TMEM200C, TMEM255A, TMEM86B, TMPRSS15, TMTC1, USP54, VGF, VMP1, WHRN, XKR3, ZBBX
Column: BLOODA_ADV-2023-009772-mmc3.xlsx-Integration-Integration_with_differentially_expressed_genes
Caption: Supplemental Data 2

Genes (1027): A4GALT, ABCA13, ABCA2, ABCB4, ABCC1, ABCC4, ABCG2, ABHD12, ABHD3, ABLIM1, ACKR3, ACKR4, ADAM23, ADAMDEC1, ADAMTS1, ADAMTS10, ADAMTS15, ADAMTS17, ADAMTS19, ADCY1, ADGRA2, ADGRG3, ADGRG5, ADGRG6, ADGRV1, ADM, ADRA1D, ADRB2, AEBP1, AFF3, AHR, AHSP, AIFM3, ALAS2, ALDH1A1, ALDH1A2, ALK, ALOX15, AMELX, ANG, ANGPTL2, ANKRD23, ANKRD33B, ANKRD39, ANKRD53, ANPEP, ANXA2R, ANXA3, APBA2, APBB2, APOB, APOD, AQP10, AQP7B, AQP8, ARC, ARHGAP20, ARHGAP5, ARHGAP6, ARHGEF10L, ARHGEF28, ARID3C, ARK2C, ARL6IP5, ARNT2, ASB13, ASB5, ASGR2, ASIC1, ASIC3, ASPHD1, ASTL, ATF7IP2, ATG9B, ATP13A2, ATP2A1, ATP8B4, ATP9A, ATRNL1, AUTS2, AZGP1, AZU1, B4GALT6, BAHCC1, BAIAP2L1, BAIAP3, BAMBI, BATF, BCAT1, BCHE, BCL11B, BEND4, BEND7, BEX1, BGN, BHLHE22, BIVM, BMP4, BMX, BNC2, BPI, BRINP1, BTBD19, BTBD3, BTLA, BTN1A1, C19orf81, C1QA, C1QB, C1QC, C2CD4A, C2CD4B, C3AR1, C5orf58, CA1, CA2, CA3, CA4, CA8, CACNA2D1, CACNB3, CACNG6, CADPS, CALHM5, CALHM6, CAMSAP2, CAPN14, CARMIL3, CASZ1, CATSPERZ, CAV2, CCDC102A, CCDC187, CCDC85A, CCDC86, CCL1, CCL2, CCL25, CCN1, CCN3, CCND2, CCR1, CCR5, CD109, CD177, CD19, CD1D, CD200R1, CD24, CD28, CD3E, CD48, CD5L, CD69, CD79A, CD80, CD82, CD8A, CD8B, CD93, CDA, CDC25C, CDC42BPA, CDC50B, CDH1, CDH23, CDH9, CDHR1, CDHR2, CDHR3, CDK20, CDK6, CDKL2, CDYL2, CEACAM3, CEACAM4, CEACAM6, CEACAM8, CEBPD, CEP15, CFAP53, CFAP99, CFB, CFH, CGN, CH25H, CHD3, CHI3L1, CHMP4C, CHN1, CHRDL1, CHST2, CIP2A, CKM, CLC, CLCF1, CLDN3, CLDN4, CLEC11A, CLEC12A, CLEC2B, CLEC2L, CLEC4D, CLEC5A, CLGN, CLIC3, CLIP4, CLTCL1, CNR1, CNTN5, CNTNAP2, CNTNAP3C, COL18A1, COL3A1, COL4A5, COLEC11, COMMD3, CORO1C, COTL1, CP, CPA3, CPNE4, CPVL, CR2, CRACD, CRACDL, CREG1, CRIP1, CRISP3, CRYBB1, CRYBG1, CSGALNACT2, CSPG5, CST6, CST7, CSTA, CTAG2, CTHRC1, CTLA4, CTNNA2, CTSG, CUX2, CX3CR1, CXCL9, CXXC4, CYP1B1, CYP4F3, DAB2IP, DAGLA, DCAF4L2, DCAF8L1, DCBLD1, DDC, DDI1, DDIT4L, DEFA1, DEFA3, DEFA4, DEGS2, DENND5A, DENND6B, DEPP1, DGKG, DHH, DHRS3, DIRAS2, DIRAS3, DISP3, DLG2, DLGAP2, DLX4, DMRTC1B, DNAAF3, DNAH8, DNER, DNTT, DOCK4, DOK5, DPEP1, DPEP3, DQX1, DSE, DSEL, DSG2, DSP, DUSP4, DYNLRB2, DYNLT4, DYSF, E2F7, EBF1, ECM1, EDA, EDA2R, EDN1, EDNRB, EEF2KMT, EFEMP1, EFHD1, EGLN3, ELANE, ELFN1, EMILIN1, EMP1, ENC1, ENPP2, ENTPD2, EPCAM, EPDR1, EPHA2, EPHA3, EPHB6, ERAS, ERBB4, ERG, ERLN, ERVMER34-1, ETS1, ETS2, EVL, EXO1, EXOC3L4, EYA3, FAM107B, FAM167B, FAM171A1, FAM174B, FAM177B, FAM20A, FAM53A, FAT4, FBN1, FBXL7, FBXO17, FBXO32, FCAR, FCER1A, FCER2, FCRLB, FERMT1, FGD4, FGF12, FGF18, FGR, FHL3, FMN1, FMNL3, FN1, FNDC3B, FOXC1, FOXD1, FOXD4, FOXD4L4, FRMD4B, FRMPD2, FSTL5, FUT7, FZD4, FZD8, GABRA3, GABRB1, GADD45A, GALNT10, GALNT13, GAS1, GAS7, GATA2, GBA3, GBP1, GBP2, GCNT1, GDF7, GDF9, GDPD2, GDPD4, GFRA1, GHSR, GIPC3, GIPR, GLCCI1, GLDC, GLIS1, GLIS3, GLP1R, GLT1D1, GNA14, GNAI1, GNG12, GNG2, GOLGA8S, GPAT2, GPATCH11, GPC1, GPIHBP1, GPM6B, GPR101, GPR132, GPR153, GPR162, GPR183, GPR25, GPR3, GPR55, GPR63, GPR65, GPRC5D, GPRIN1, GPT2, GRIK2, GRIN2A, GRIP1, GRM5, GRM8, GUCY1A1, GYPB, GYS2, H2AC20, H2AC21, H2AC25, H2AC6, H2AJ, H2BC18, H2BC21, H3C8, H4C15, HASPIN, HAVCR2, HBB, HDAC9, HDC, HEATR5B, HES1, HEY2, HGF, HHAT, HIF1A, HIP1, HK2, HK3, HLA-DPA1, HLA-DQA1, HLA-DQB1, HMOX1, HNF4G, HOMER3, HOXA1, HOXA5, HOXC4, HOXD1, HOXD3, HOXD4, HPGD, HRK, HS3ST1, HS3ST3B1, HS3ST5, HYAL1, IFI44L, IGFBP3, IGFBP4, IGLL1, IGSF11, IGSF9B, IL10, IL12A, IL12B, IL17D, IL18RAP, IL1R2, IL4, INAFM2, INHBA, INPP4B, IQGAP2, IQSEC3, IRAK3, IRF8, ISL2, ITGAM, ITGB2, ITGB7, ITPRIPL2, JAKMIP1, JHY, JPH3, KANK2, KAZN, KBTBD11, KCNC3, KCND2, KCNH4, KCNIP2, KCNK12, KCNK13, KCNK5, KCNMA1, KCNQ3, KCNQ5, KCTD8, KDM7A, KIAA1217, KIAA1614, KIF26A, KIF3C, KIF5A, KIF7, KISS1R, KLF14, KLHDC4, KLHDC8A, KLK1, KNDC1, KREMEN2, LAG3, LAIR1, LAIR2, LAMP5, LCN2, LCP2, LGMN, LHFPL2, LIFR, LILRA1, LILRA4, LILRB4, LILRB5, LMAN1L, LMO2, LMTK1, LOC101059915, LOC124900467, LONRF3, LOX, LOXHD1, LPAR5, LPCAT2, LRG1, LRP1B, LRRC25, LRRC39, LRRC4C, LRRC70, LRRC75B, LRRFIP1, LSS, LTB, LTK, LY6G6C, LY6G6D, LY86, LYNX1, LYZ, MAF, MAFA, MAGEA9B, MAGEC1, MAGEC2, MAGEL2, MAGI2, MAL, MAL2, MAML3, MAN1C1, MAP3K12, MAP3K21, MAPK15, MATN1, MATN2, MCAM, MCC, MCTP1, ME3, MEGF10, MEGF6, MEI4, MEIOSIN, MEIS1, MEIS2, MERTK, MEST, METTL27, MEX3B, MFAP2, MFGE8, MGAT5, MGLL, MIB1, MKX, MLC1, MMP14, MMP16, MMP25, MNMIP1, MOCOS, MORC1, MOXD1, MPO, MPP2, MPP3, MRGPRF, MROH9, MS4A15, MS4A3, MS4A4A, MSLN, MT1F, MT1G, MT1X, MTMR11, MUC13, MUC16, MUC3A, MVB12B, MYADM, MYBPC2, MYO1F, MYO3A, MYO3B, MYO5A, MYO7A, MYRF, NAP1L3, NAV2, NBPF14, NCAM1, NCAN, NCS1, NECTIN2, NECTIN3, NELL2, NEUROG2, NEUROG3, NFIA, NHERF2, NKAIN1, NKG7, NKX6-3, NLRP5, NLRP6, NMU, NOTCH1, NPIPA5, NPSR1, NR2F1, NR2F2, NR3C1, NRG3, NRP2, NT5DC2, NTRK2, NTSR1, NUAK1, NUDT16, NUFIP1, NXN, OBSL1, OCRL, ODC1, OR2T8, OSCAR, OTOGL, OTX2, P2RX5, P2RX7, P2RY2, P3H2, P3H3, PADI4, PAQR9, PARD3B, PARP15, PARVG, PAX2, PAX5, PAX9, PBK, PBX1, PBX4, PBXIP1, PCDH18, PCDH19, PCDH20, PCDH7, PCDHA11, PCDHA3, PCDHB3, PCDHB7, PCOLCE2, PCSK1, PCSK1N, PCYOX1L, PDGFD, PDGFRA, PDZD4, PEAK1, PEAR1, PEG3, PELI2, PFKFB3, PFKP, PGLYRP1, PHACTR1, PHF21B, PHLPP1, PID1, PIF1, PIK3C2B, PIK3R3, PLA1A, PLA2G15, PLAG1, PLCB4, PLCZ1, PLEKHA6, PLEKHF1, PLEKHF2, PLEKHG1, PLEKHG4B, PLEKHG5, PLK4, PLPP4, PLXDC2, PMAIP1, PNMA6A, POGLUT2, POTEF, POTEH, POTEM, POU3F2, PPM1H, PPM1N, PPP1R14A, PPP1R27, PPP2R2C, PPP4R4, PRAME, PRDM12, PRDM13, PRDM5, PRF1, PRG3, PRICKLE2, PRKD1, PROSER1, PROX1, PRR15, PRRG4, PRRT4, PRRX1, PRSS12, PRSS21, PRSS57, PRTN3, PRUNE2, PTCH1, PTGDR2, PTGFRN, PTHLH, PTMS, PTN, PTPN1, PTPRC, PTPRN, PTPRO, PVALB, PYGB, QPCT, RAB19, RAB20, RAB24, RAB44, RAB6C, RAG1, RAG2, RAI2, RAP2B, RAPH1, RARG, RASSF4, RASSF5, RBFOX1, RBMS1, RBPMS, RELN, REM2, RETN, RFTN1, RGL1, RGPD3, RGS16, RGS6, RHBDL2, RHBDL3, RHCG, RHOBTB1, RHOU, RHPN1, RIMBP2, RIMKLB, RIMS3, RIN3, RIPOR2, RIPOR3, RLN1, RNASE6, RNASET2, RND3, ROBO1, ROBO3, ROR2, RORB, RPRM, RRM2, RSPH6A, RSPO1, RTL8B, RTN2, RTP3, RUNX2, RUSC2, RXFP4, S100A8, S100A9, S100P, SACK1H, SAMD1, SAPCD2, SCD, SCGB1A1, SCGB1C1, SCN11A, SCN9A, SCRT1, SCTR, SDC2, SDK1, SDR42E2, SEMA3E, SEMA5A, SEPTIN1, SEPTIN3, SEPTIN4, SEPTIN5, SERPINB8, SERPINF2, SERTAD4, SESN1, SETBP1, SEZ6L2, SFN, SFRP2, SGSM1, SH2D2A, SH3BP4, SH3RF3, SHANK2, SHC2, SHISA3, SHMT1, SHROOM3, SIGLEC1, SIPA1L2, SIT1, SIX2, SLAMF6, SLC10A5, SLC12A7, SLC16A14, SLC22A23, SLC23A3, SLC27A2, SLC28A1, SLC2A3, SLC2A5, SLC34A1, SLC35F1, SLC35G6, SLC37A1, SLC39A10, SLC5A10, SLC5A11, SLC7A2, SLCO4A1, SLIT2, SLPI, SMAD3, SMARCA1, SMARCA2, SMIM10, SMIM3, SMO, SMOC1, SMOX, SNTG2, SORCS2, SOX8, SOX9, SPACDR, SPARCL1, SPATA12, SPECC1, SPEG, SPOCK3, SPON1, SPRED1, SPSB1, SPTA1, SPTAN1, SPTB, SPTLC3, ST6GALNAC5, STARD8, STAT5B, STC2, STK32B, STMN1, STON2, STOX2, STX11, STXBP6, SUGCT, SUSD4, SVEP1, SWAP70, SYCP3, SYNDIG1, SYNE2, SYNGR3, SYNGR4, SYNM, SYT3, TACSTD2, TAMALIN, TANC2, TBC1D16, TBC1D2B, TBX21, TBX3, TCL1A, TCN1, TDO2, TDRD6, TDRD9, TENT5B, TEX14, TFEB, TGFBR3, TGM1, THSD1, THSD7B, THY1, TIAM2, TICAM2, TIMD4, TIMP2, TIMP4, TLDC2, TLE6, TLN2, TLR4, TMCC2, TMEM119, TMEM132E, TMEM150C, TMEM176B, TMEM178B, TMEM200C, TMEM255A, TMEM37, TMEM86B, TMOD1, TMPRSS13, TMPRSS15, TMTC1, TNFAIP3, TNFSF9, TNIK, TOB2, TOX2, TREM2, TRERF1, TRIM42, TRIM47, TRPA1, TSPAN33, TSPAN9, TSPYL5, TTLL10, TTLL13, TUBB2B, TWIST1, TYMS, TYROBP, UBASH3B, UBXN10, UCN, ULBP3, UNC5C, USH2A, USP43, USP54, UST, VGF, VMP1, VNN1, VPREB3, VSTM4, WARS1, WFIKKN2, WHRN, WSCD1, XCR1, XDH, XKR3, ZBBX, ZFP57, ZFP92, ZMYND15, ZNF300, ZNF423, ZNF516, ZNF521, ZNF534, ZNF723, ZNF846, ZNF853, ZP1
Column: BLOODA_ADV-2023-009772-mmc5.xlsx-RNAseq-Gene_ID
Caption: Supplemental Data 4

Genes (1027): A4GALT, ABCA13, ABCA2, ABCB4, ABCC1, ABCC4, ABCG2, ABHD12, ABHD3, ABLIM1, ACKR3, ACKR4, ADAM23, ADAMDEC1, ADAMTS1, ADAMTS10, ADAMTS15, ADAMTS17, ADAMTS19, ADCY1, ADGRA2, ADGRG3, ADGRG5, ADGRG6, ADGRV1, ADM, ADRA1D, ADRB2, AEBP1, AFF3, AHR, AHSP, AIFM3, ALAS2, ALDH1A1, ALDH1A2, ALK, ALOX15, AMELX, ANG, ANGPTL2, ANKRD23, ANKRD30BL, ANKRD33B, ANKRD39, ANKRD53, ANPEP, ANXA2R, ANXA3, APBA2, APBB2, APOB, APOD, AQP10, AQP8, ARC, ARHGAP20, ARHGAP5, ARHGAP6, ARHGEF10L, ARHGEF28, ARID3C, ARK2C, ARL4AP5, ARL6IP5, ARNT2, ASB13, ASB5, ASGR2, ASIC1, ASIC3, ASPHD1, ASTL, ATF7IP2, ATG9B, ATP13A2, ATP2A1, ATP8B4, ATP9A, ATRNL1, AUTS2, AZGP1, AZU1, B4GALT6, BAHCC1, BAIAP2L1, BAIAP3, BAMBI, BATF, BCAT1, BCHE, BCL11B, BEND4, BEND7, BEX1, BGN, BHLHE22, BIVM, BMP4, BMX, BNC2, BPI, BRINP1, BTBD19, BTBD3, BTLA, BTN1A1, C19orf81, C1QA, C1QB, C1QC, C2CD4A, C2CD4B, C3AR1, C5orf58, CA1, CA2, CA3, CA4, CA8, CACNA2D1, CACNB3, CACNG6, CADPS, CALHM5, CALHM6, CAMSAP2, CAPN14, CARMIL3, CASZ1, CATSPERZ, CAV2, CCDC102A, CCDC187, CCDC85A, CCDC86, CCL1, CCL2, CCL25, CCN1, CCND2, CCR1, CCR5, CD109, CD177, CD19, CD1D, CD200R1, CD24, CD28, CD3E, CD48, CD5L, CD69, CD79A, CD80, CD82, CD8A, CD8B, CD93, CDA, CDC25C, CDC42BPA, CDC50B, CDH1, CDH23, CDH9, CDHR1, CDHR2, CDHR3, CDK20, CDK6, CDKL2, CDYL2, CEACAM3, CEACAM4, CEACAM6, CEACAM8, CEBPD, CEP15, CFAP53, CFAP99, CFB, CFH, CGN, CH25H, CHD3, CHI3L1, CHMP4C, CHN1, CHRDL1, CHST2, CIP2A, CKM, CLC, CLCF1, CLDN3, CLDN4, CLEC11A, CLEC12A, CLEC2B, CLEC2L, CLEC4D, CLEC5A, CLGN, CLIC3, CLIP4, CLTCL1, CNR1, CNTN5, CNTNAP2, CNTNAP3C, COL18A1, COL3A1, COL4A5, COLEC11, COMMD3, CORO1C, COTL1, CP, CPA3, CPNE4, CPVL, CR2, CRACD, CRACDL, CREG1, CRIP1, CRISP3, CRYBB1, CRYBG1, CSGALNACT2, CSPG5, CST6, CST7, CSTA, CTAG2, CTHRC1, CTLA4, CTNNA2, CTSG, CUX2, CX3CR1, CXCL9, CXXC4, CYP1B1, CYP4F3, DAB2IP, DAGLA, DCAF4L2, DCAF8L1, DCBLD1, DDC, DDI1, DDIT4L, DEFA1, DEFA3, DEFA4, DEGS2, DENND5A, DENND6B, DEPP1, DGKG, DHH, DHRS3, DIRAS2, DIRAS3, DISP3, DLG2, DLGAP2, DLX4, DMRTC1B, DNAAF3, DNAH8, DNER, DNTT, DOCK4, DOK5, DPEP1, DPEP3, DQX1, DSE, DSEL, DSG2, DSP, DUSP4, DYNLRB2, DYNLT4, DYSF, E2F7, EBF1, ECM1, EDA, EDA2R, EDN1, EDNRB, EEF2KMT, EFEMP1, EFHD1, EGLN3, ELANE, ELFN1, EMILIN1, EMP1, ENC1, ENPP2, ENTPD2, EPCAM, EPDR1, EPHA2, EPHA3, EPHB6, ERAS, ERBB4, ERG, ERLN, ERVMER34-1, ETS1, ETS2, EVL, EXO1, EXOC3L4, EYA3, FAM107B, FAM167B, FAM171A1, FAM174B, FAM177B, FAM20A, FAM53A, FAT4, FBN1, FBXL7, FBXO17, FBXO32, FCAR, FCER1A, FCER2, FCRLB, FERMT1, FGD4, FGF12, FGF18, FGR, FHL3, FMN1, FMNL3, FN1, FNDC3B, FOXC1, FOXD1, FOXD4, FOXD4L4, FRMD4B, FRMPD2, FSTL5, FUT7, FZD4, FZD8, GABRA3, GABRB1, GADD45A, GALNT10, GALNT13, GAS1, GAS7, GATA2, GBA3, GBP1, GBP2, GCNT1, GCNT4, GDF7, GDF9, GDPD2, GDPD4, GFRA1, GHSR, GIPC3, GIPR, GLCCI1, GLDC, GLIS1, GLIS3, GLP1R, GLT1D1, GNA14, GNAI1, GNG12, GNG2, GOLGA8S, GPAT2, GPATCH11, GPC1, GPIHBP1, GPM6B, GPR101, GPR132, GPR153, GPR162, GPR183, GPR25, GPR3, GPR55, GPR63, GPR65, GPRC5D, GPRIN1, GPT2, GRIK2, GRIN2A, GRIP1, GRM5, GRM8, GUCY1A1, GYPB, GYS2, H2AC19, H2AC20, H2AC21, H2AC25, H2AC6, H2AJ, H2BC18, H2BC21, H3C8, H4C15, HASPIN, HAVCR2, HBB, HDAC9, HDC, HEATR5B, HES1, HEY2, HGF, HHAT, HIF1A, HIP1, HK2, HK3, HLA-DPA1, HLA-DQA1, HLA-DQB1, HMOX1, HNF4G, HOMER3, HOXA1, HOXA5, HOXC4, HOXD1, HOXD3, HOXD4, HPGD, HRK, HS3ST1, HS3ST3B1, HS3ST5, HYAL1, IFI44L, IGFBP3, IGFBP4, IGLL1, IGSF11, IGSF9B, IL10, IL12A, IL12B, IL17D, IL18RAP, IL1R2, IL4, INAFM2, INHBA, INPP4B, IQGAP2, IQSEC3, IRAK3, IRF8, ISL2, ITGAM, ITGB2, ITGB7, ITPRIPL2, JAKMIP1, JHY, JPH3, KANK2, KAZN, KBTBD11, KCNC3, KCND2, KCNH4, KCNIP2, KCNK12, KCNK13, KCNK5, KCNMA1, KCNQ3, KCNQ5, KCTD8, KDM7A, KIAA1217, KIAA1614, KIF26A, KIF3C, KIF5A, KIF7, KISS1R, KLF14, KLHDC4, KLHDC8A, KLK1, KNDC1, KREMEN2, LAG3, LAIR1, LAIR2, LAMP5, LCN2, LCP2, LGMN, LHFPL2, LIFR, LILRA1, LILRA4, LILRB4, LILRB5, LMAN1L, LMO2, LMTK1, LOC102724971, LONRF3, LOX, LOXHD1, LPAR5, LPCAT2, LRG1, LRP1B, LRRC25, LRRC39, LRRC4C, LRRC70, LRRC75B, LRRFIP1, LSS, LTB, LTK, LY6G6C, LY6G6D, LY86, LYNX1, LYZ, MAF, MAFA, MAGEA9B, MAGEC1, MAGEC2, MAGEL2, MAGI2, MAL, MAL2, MAML3, MAN1C1, MAP3K12, MAP3K21, MAPK15, MATN1, MATN2, MCAM, MCC, MCTP1, ME3, MEGF10, MEGF6, MEI4, MEIOSIN, MEIS1, MEIS2, MERTK, MEST, METTL27, MEX3B, MFAP2, MFGE8, MGAT5, MGLL, MIB1, MKX, MLC1, MMP14, MMP16, MMP25, MNMIP1, MOCOS, MORC1, MOXD1, MPO, MPP2, MPP3, MRGPRF, MROH9, MS4A15, MS4A3, MS4A4A, MSLN, MT1F, MT1G, MT1X, MTMR11, MUC13, MUC16, MUC3A, MVB12B, MYADM, MYBPC2, MYO18A, MYO1F, MYO3A, MYO3B, MYO5A, MYO7A, MYRF, NAP1L3, NAV2, NBPF14, NCAM1, NCAN, NCS1, NECTIN2, NECTIN3, NELL2, NEUROG2, NEUROG3, NFIA, NHERF2, NKAIN1, NKG7, NKX6-3, NLRP5, NLRP6, NMU, NOTCH1, NPIPA5, NPSR1, NR2F1, NR2F2, NR3C1, NRG3, NRP2, NT5DC2, NTRK2, NTSR1, NUAK1, NUDT16, NUFIP1, NXN, OBSL1, OCRL, ODC1, OR2T8, OSCAR, OTOGL, OTX2, P2RX5, P2RX7, P2RY2, P3H2, P3H3, PADI4, PAQR9, PARD3B, PARP15, PARVG, PAX2, PAX5, PAX9, PBK, PBX1, PBX4, PBXIP1, PCDH18, PCDH19, PCDH20, PCDH7, PCDHA11, PCDHA3, PCDHB3, PCDHB7, PCOLCE2, PCSK1, PCSK1N, PCYOX1L, PDGFD, PDGFRA, PDZD4, PEAK1, PEAR1, PEG3, PELI2, PFKFB3, PFKP, PGLYRP1, PHACTR1, PHF21B, PHLPP1, PID1, PIF1, PIK3C2B, PIK3R3, PLA1A, PLA2G15, PLA2G2C, PLAG1, PLCB4, PLCZ1, PLEKHA6, PLEKHF1, PLEKHF2, PLEKHG1, PLEKHG4B, PLEKHG5, PLK4, PLPP4, PLXDC2, PMAIP1, PNMA6A, POGLUT2, POTEF, POTEH, POTEM, POU3F2, PPM1H, PPM1N, PPP1R14A, PPP1R27, PPP2R2C, PPP4R4, PRAME, PRDM12, PRDM13, PRDM5, PRF1, PRG3, PRICKLE2, PRKD1, PROSER1, PROX1, PRR15, PRRG4, PRRT4, PRRX1, PRSS12, PRSS21, PRSS57, PRTN3, PRUNE2, PTCH1, PTGDR2, PTGFRN, PTHLH, PTMS, PTN, PTPN1, PTPRC, PTPRN, PTPRO, PVALB, PYGB, QPCT, RAB19, RAB20, RAB24, RAB44, RAB6C, RAG1, RAG2, RAI2, RAP2B, RAPH1, RARG, RASSF4, RASSF5, RBFOX1, RBMS1, RBPMS, RELN, REM2, RETN, RFTN1, RGL1, RGPD3, RGS16, RGS6, RHBDL2, RHBDL3, RHCG, RHOBTB1, RHOU, RHPN1, RIMBP2, RIMKLB, RIMS3, RIN3, RIPOR2, RIPOR3, RLN1, RNASE6, RNASET2, RND3, ROBO1, ROBO3, ROR2, RORB, RPRM, RRM2, RSPH6A, RSPO1, RTL8B, RTN2, RTP3, RUNX2, RUSC2, RXFP4, S100A8, S100A9, S100P, SACK1H, SAMD1, SAPCD2, SCD, SCGB1A1, SCGB1C1, SCN11A, SCN9A, SCRT1, SCTR, SDC2, SDK1, SDR42E2, SEMA3E, SEMA5A, SEPTIN4, SERPINB8, SERPINF2, SERTAD4, SESN1, SETBP1, SEZ6L2, SFN, SFRP2, SGSM1, SH2D2A, SH3BP4, SH3RF3, SHANK2, SHC2, SHISA3, SHMT1, SHROOM3, SIGLEC1, SIPA1L2, SIT1, SIX2, SLAMF6, SLC10A5, SLC12A7, SLC16A14, SLC22A23, SLC23A3, SLC27A2, SLC28A1, SLC2A3, SLC2A5, SLC34A1, SLC35F1, SLC35G6, SLC37A1, SLC39A10, SLC5A10, SLC5A11, SLC7A2, SLCO4A1, SLIT2, SLPI, SMAD3, SMARCA1, SMARCA2, SMIM10, SMIM3, SMO, SMOC1, SMOX, SNTG2, SORCS2, SOX8, SOX9, SPACDR, SPARCL1, SPATA12, SPECC1, SPEG, SPOCK3, SPON1, SPRED1, SPSB1, SPTA1, SPTAN1, SPTB, SPTLC3, ST6GALNAC5, STARD8, STAT5B, STC2, STK32B, STMN1, STON2, STOX2, STX11, STXBP6, SUGCT, SUSD4, SVEP1, SWAP70, SYCP3, SYNDIG1, SYNE2, SYNGR3, SYNGR4, SYNM, SYT3, TACSTD2, TAMALIN, TANC2, TBC1D16, TBC1D2B, TBX21, TBX3, TCL1A, TCN1, TDO2, TDRD6, TDRD9, TENT5B, TEX14, TFEB, TGFBR3, TGM1, THSD1, THSD7B, THY1, TIAM2, TICAM2, TIMD4, TIMP2, TIMP4, TLDC2, TLE6, TLN2, TLR4, TMCC2, TMEM119, TMEM132E, TMEM150C, TMEM176B, TMEM178B, TMEM200C, TMEM255A, TMEM37, TMEM86B, TMOD1, TMPRSS13, TMPRSS15, TMTC1, TNFAIP3, TNFSF9, TNIK, TOB2, TOX2, TREM2, TRERF1, TRIM42, TRIM47, TRPA1, TSPAN33, TSPAN9, TSPYL5, TTLL10, TTLL13, TUBB2B, TWIST1, TYMS, TYROBP, UBASH3B, UBXN10, UCN, ULBP3, UNC5C, USH2A, USP43, USP54, UST, VGF, VMP1, VNN1, VPREB3, VSTM4, WARS1, WFIKKN2, WHRN, WSCD1, XCR1, XDH, XKR3, ZBBX, ZFP57, ZFP92, ZMYND15, ZNF300, ZNF423, ZNF516, ZNF521, ZNF534, ZNF723, ZNF846, ZNF853, ZP1
Column: BLOODA_ADV-2023-009772-mmc5.xlsx-RNAseq-Gene_Name
Caption: Supplemental Data 4

Paper: PMC10598502
